Paper: PMC3701522
Source: Rummagene, which extracts columns of genes from supplementary tables. Genes are given as human symbols even where the study used another organism, and not in the table's order.

Column: 1471-2369-14-126.nxml--Gene
Caption: Assessment of 400**5**  Interaction analyses with adjustment for covariatesAXIN1WNT6DAAM1DKK2GSK3B
Genes (11): AXIN1 CALM3 CTNNB1 DAAM1 DKK2 GSK3B NFAT5 WNT16 WNT3 WNT5A WNT6

Column: 1471-2369-14-126.nxml--a_Single_SNP_analysis_for_diabetic_nephropathy
Caption: Assessment of 400**5**  Interaction analyses with adjustment for covariatesAXIN1WNT6DAAM1DKK2GSK3B
Genes (8): AXIN1 CALM3 DAAM1 DKK2 GSK3B NFAT5 WNT3 WNT6

Column: 1471-2369-14-126.nxml--Gene1
Caption: Assessment of 400**5**  Interaction analyses with adjustment for covariatesAXIN1WNT6DAAM1DKK2GSK3B
Genes (5): AXIN1 DAAM1 DKK2 GSK3B WNT6
